Paper: PMC10806268 (part 20 of 167)
Source: Rummagene, which extracts columns of genes from supplementary tables. Genes are given as human symbols even where the study used another organism, and not in the table's order.

Column: mmc5.xlsx-h_all_v2022_1_Hs_symbols-Unnamed_82
Genes (2121): AAAS, AAK1, ABAT, ABCA13, ABCA2, ABCA3, ABCD3, ABCG1, ABHD10, ABHD17A, ABHD5, ABL1, ABRA, ABTB2, ACACB, ACAD11, ACE, ACKR2, ACSL3, ACSM2A, ACTB, ACTL6B, ACTN4, ACTR10, ACVR2B, ACVRL1, ADAMTS1, ADAMTS16, ADAMTS19, ADAMTS5, ADAMTS9, ADCY1, ADCY8, ADCYAP1, ADD1, ADD3, ADGB, ADGRE2, ADGRG3, ADGRL3, ADH5, ADM, ADNP, ADORA1, ADORA2B, ADRA1A, ADRA2A, ADRB2, ADRB3, ADSS2, AFF2, AFG3L2, AGAP2, AGER, AGK, AGO3, AGO4, AHCTF1, AHSP, AIF1, AIG1, AKAP6, AKR1B1, AKR1C3, AKT1, AKT2, AKT3, ALAS2, ALDH1L2, ALDH5A1, ALDOA, ALDOB, ALG8, ALKAL2, ALKBH4, ALOX5, AMELX, AMFR, AMPD1, AMT, ANAPC11, ANAPC2, ANAPC7, ANGPT1, ANK2, ANKFY1, ANKLE2, ANKRD1, ANKRD17, ANO4, ANP32B, ANXA2, ANXA6, AP1B1, AP1M1, AP2A1, AP2A2, AP2B1, APBB1, APEX2, APOA5, APOBEC3C, APOBEC3F, APOC3, APOD, APOE, APP, AR, AREG, ARF6, ARFGAP2, ARFIP2, ARHGAP1, ARHGAP35, ARHGEF12, ARHGEF19, ARHGEF2, ARID2, ARID5B, ARL2, ARL2BP, ARL3, ARNT, ARRB1, ARRB2, ARX, ASAH1, ASAH2, ASH2L, ASIC2, ASS1, ATE1, ATF2, ATF3, ATF6, ATG10, ATG13, ATG3, ATIC, ATM, ATOH1, ATP12A, ATP13A2, ATP1A4, ATP1B1, ATP1B4, ATP2A1, ATP2B3, ATP2B4, ATP2C1, ATP6V0A1, ATP6V0C, ATP6V1A, ATP6V1H, ATP8B3, ATR, ATRAID, ATRX, ATXN7, AURKB, AVP, AVPR2, AXIN2, AXL, AZIN1, B3GNT5, B4GALT6, B4GALT7, B9D1, BABAM2, BAG3, BAIAP2L2, BARHL2, BBS5, BCAN, BCAS3, BCDIN3D, BCL2, BCL2L1, BCL2L2, BCL6, BCL7A, BCO2, BCOR, BECN1, BEST1, BGN, BHLHE41, BICD1, BID, BIRC5, BIRC7, BLK, BLMH, BLOC1S2, BLOC1S3, BMAL2, BMP2, BMP4, BMP5, BMP6, BMP7, BMPR1A, BORCS7, BPI, BPTF, BRAF, BRCA1, BRCA2, BSG, BTG2, BTK, BTRC, BUB1, BZW1, C1GALT1C1, C1QBP, C1QTNF1, C1QTNF12, C1RL, C3, C9orf72, CAAP1, CAB39, CABP4, CACNA1G, CACNA1S, CACNB3, CACNB4, CACNG4, CACNG5, CADM1, CALM2, CALM3, CALML3, CALR3, CAMK2D, CAMKK2, CAMTA1, CAPN2, CAPN5, CAPRIN2, CAPZA3, CAPZB, CARD10, CARD8, CASC3, CASP8AP2, CASQ1, CASS4, CAT, CATSPER1, CAV1, CAV3, CBL, CBS, CBX4, CBX5, CCDC66, CCL16, CCL19, CCL2, CCL20, CCL23, CCL25, CCL3, CCL3L1, CCL4, CCL5, CCL7, CCNA1, CCNA2, CCNB1, CCND1, CCNE1, CCNE2, CCNI2, CCR1, CCR5, CCT5, CCT8, CD14, CD19, CD1A, CD28, CD2AP, CD300A, CD36, CD40LG, CD44, CD47, CD55, CD74, CD79B, CD80, CD84, CD93, CDC42, CDC42EP5, CDC6, CDCA7L, CDCA8, CDK1, CDK13, CDK5R1, CDK5RAP2, CDK8, CDKL1, CDKL5, CDYL, CEACAM1, CEBPD, CEBPG, CELF1, CELF4, CELSR2, CENPA, CENPE, CEP250, CEP43, CEP72, CEP83, CEP97, CERS1, CERS4, CES1, CETN1, CFAP20, CFAP45, CFTR, CGA, CGB5, CGN, CHD2, CHEK2, CHI3L1, CHID1, CHMP1B, CHMP2A, CHMP3, CHMP4B, CHMP5, CHODL, CHRAC1, CHRM1, CHRNA7, CHRNB4, CHRND, CHST3, CHST9, CHSY1, CITED1, CKMT1B, CKS2, CLASP1, CLASP2, CLCF1, CLCN2, CLDN1, CLDN11, CLDN15, CLDN19, CLDN5, CLDN6, CLEC14A, CLEC4D, CLGN, CLIC4, CLIC6, CLIP3, CLN6, CLNS1A, CLPX, CLTA, CLTC, CLTRN, CLU, CMTM8, CNIH2, CNR1, CNTN4, COG8, COL1A2, COL25A1, COL27A1, COL4A6, COL5A2, COL6A6, COL7A1, COP1, COPS2, COPS8, COQ2, CORO1C, CORT, COX6A1, COX7B, COX7C, CP, CPB2, CPEB4, CPHXL2, CPLX1, CPLX2, CR1, CREB3, CREBBP, CREBL2, CRHBP, CRIPTO, CRISP3, CRK, CRKL, CRLF3, CRNN, CRTC2, CRYGD, CRYZL2P-SEC16B, CSAD, CSDE1, CSF3R, CSH1, CSK, CSNK1A1L, CSNK1D, CSNK1E, CSPG5, CTBP2, CTC1, CTCF, CTDSP1, CTDSP2, CTLA4, CTNNB1, CTNNBIP1, CTR9, CTSF, CTSG, CTSL, CTSO, CTSS, CUL4B, CUL7, CUL9, CX3CL1, CXADR, CXCL10, CXCL11, CXCL14, CXCL2, CXCL6, CXCL8, CXCR4, CXCR5, CYBA, CYBB, CYLD, CYP19A1, CYP1B1, CYP20A1, CYP2C18, CYP2C9, CYP2R1, CYP4V2, CYP7A1, CYRIB, DAB2, DAB2IP, DACT1, DAG1, DAGLB, DAPK3, DAZL, DBH, DCAF8L2, DCDC2, DCDC2B, DCLK2, DCP1A, DDAH1, DDAH2, DDB2, DDIT3, DDIT4, DDN, DDRGK1, DDX3X, DDX4, DDX46, DDX60, DEFA1B, DEFB110, DEFB4B, DENND2B, DERL2, DFFA, DGAT2, DGKQ, DHCR24, DHFR2, DHRS7C, DHTKD1, DIO2, DIS3L, DIS3L2, DISC1, DKC1, DKK3, DLD, DLG1, DLG2, DLG4, DLG5, DLGAP4, DLK2, DLL1, DLL3, DMD, DMRTA1, DMRTA2, DMTN, DNAAF19, DNAH14, DNAH7, DNAJB9, DNAJC1, DNAJC2, DNM1, DNM3, DNMT3A, DOK1, DOT1L, DPEP1, DPF2, DPP4, DPYD, DRC9, DSG4, DSP, DSTN, DTNBP1, DTX3L, DUOX1, DUSP1, DUSP10, DUSP19, DUSP22, DUSP26, DVL1, DYNC1H1, DYNC1I1, DYNLRB1, DYNLT1, DYNLT2B, DYNLT4, DYRK1A, DZIP1, E2F3, ECHS1, EDC4, EDN1, EDN3, EDNRA, EDNRB, EEF1AKMT1, EEF2K, EFNA2, EFNA4, EFNA5, EFNB3, EGF, EGFLAM, EGFR, EGLN1, EGR1, EHD1, EHD4, EIF2AK1, EIF2AK3, EIF2AK4, EIF4G2, ELN, ELOC, EMB, EMD, EMILIN1, EMP2, ENGASE, ENO1, ENO2, ENTPD2, ENTPD5, ENTPD7, EOMES, EP300, EPB41, EPHA3, EPHB2, EPO, EPOR, EPS8, EPYC, ERBB2, ERBB4, ERG, ERGIC3, ERN1, ERN2, ERVW-1, ESD, ESPNL, ESR1, ESRRA, ESRRB, ESYT3, ETHE1, ETNK2, ETS1, ETV4, EXOC7, EXOC8, EXOG, EXOSC4, EXOSC8, EYA2, F11R, F2, F2R, F2RL1, F3, F7, FA2H, FABP1, FABP7, FABP9, FADD, FADS6, FAM107A, FAN1, FANCM, FBXO17, FBXO2, FBXO33, FBXO43, FBXO6, FBXW11, FBXW5, FCER1G, FCGR2B, FCHO2, FCRL3, FDFT1, FEN1, FER, FEZ1, FFAR1, FFAR2, FGA, FGB, FGF1, FGF10, FGF2, FGF3, FGFR1, FGFR2, FIBP, FICD, FITM2, FKBP1A, FLAD1, FLNA, FLOT1, FLRT3, FLT1, FN1, FOS, FOXA1, FOXB1, FOXC1, FOXD1, FOXG1, FOXJ1, FOXJ3, FOXL1, FOXL2, FOXO1, FOXO3, FOXP3, FOXRED1, FPR2, FRZB, FSCN3, FUCA1, FUS, FUT7, FUT8, FXYD1, FXYD2, FYN, FZD1, FZD2, FZD3, FZD7, G6PC1, GAA, GAB2, GABBR1, GABRA6, GABRG1, GABRR2, GABRR3, GADD45A, GALR2, GAPT, GAR1, GARRE1, GAS1, GATA4, GATA6, GATAD2B, GBGT1, GBP3, GBP4, GCG, GCGR, GCH1, GCKR, GCLC, GDF3, GDF7, GEMIN6, GFRA1, GGA1, GHR, GIGYF2, GIT1, GJA1, GLI2, GLMN, GLP1R, GLUD1, GLUD2, GLYCTK, GMEB1, GML, GNAI2, GNAO1, GNAS, GNB3, GNG5, GNG7, GNG8, GNLY, GORASP1, GPAM, GPAT2, GPER1, GPHRB, GPI, GPIHBP1, GPLD1, GPR161, GPR183, GPR20, GPR4, GPR55, GPR61, GPS2, GPSM2, GPX1, GPX5, GRAMD1A, GREM1, GRIN1, GRIN2D, GRIN3A, GRINA, GRM6, GSC, GSK3A, GSK3B, GSN, GSPT1, GSTM2, GSTO2, GSTP1, GTF2F2, GTF2H3, GTF2H5, GTF3C6, GUCY2C, GYG1, GYS2, H1-3, H2AB1, H2AC13, H2AC16, H2AC8, H2AZ1, H2BC1, H2BC12, H2BC13, H2BC14, H2BC17, H2BC3, H2BC7, H2BC8, H3-4, H3-5, H3C1, H3C12, H3C13, H3C14, H3C7, H3C8, H4C1, H4C11, H4C12, H4C14, H4C15, H4C4, H4C5, HADH, HADHB, HAMP, HAND1, HAO1, HAS1, HAS2, HASPIN, HAX1, HBA1, HBEGF, HBZ, HCAR2, HCST, HDAC1, HDAC2, HDAC4, HDGFL2, HDHD5, HERC1, HEXIM1, HEY2, HGS, HIF1A, HINT1, HINT2, HIP1, HIPK2, HIPK4, HK2, HLA-A, HLA-B, HLA-DPA1, HLA-DQA2, HLA-DRA, HLA-F, HLA-G, HLF, HMGB1, HMGB2, HMGB3, HMGCS1, HMOX1, HNF4A, HNRNPA1, HNRNPD, HNRNPK, HOMER1, HOMER2, HOOK3, HOXA13, HOXA2, HOXB8, HOXC4, HOXC6, HPSE, HRAS, HRH1, HRH3, HRH4, HS3ST1, HS3ST6, HS6ST3, HSD17B3, HSD17B4, HSP90AA1, HSP90AB1, HSPA1A, HSPA1B, HSPA1L, HSPA6, HSPB1, HSPB7, HSPH1, HTR2B, HYAL4, HYOU1, ICAM1, ID1, ID2, IDH2, IDI1, IFFO1, IFI16, IFI44, IFI44L, IFIH1, IFNA14, IFNA2, IFNA21, IFNA7, IFNB1, IFNG, IFNL1, IFT172, IFT57, IFT88, IGF1, IGF1R, IGFBP4, IKBKB, IKBKE, IKBKG, IL12A, IL12B, IL12RB1, IL17A, IL17F, IL18BP, IL18R1, IL1B, IL1R1, IL1RAP, IL1RAPL1, IL1RAPL2, IL2, IL21, IL23R, IL24, IL27, IL2RB, IL3, IL31RA, IL36B, IL4, IL4R, IL5, IL6ST, ILK, ILRUN, ING1, ING4, INHBA, INHBB, INO80, INO80B, INPP5B, INPP5E, INS, INSIG1, INTS12, INTS3, INTU, IPO11, IPO7, IPO8, IQGAP1, IRAK1, IRAK2, IRF6, IRS1, IRX3, ISCU, ISG15, ISL1, ITFG2, ITGA1, ITGA2B, ITGA3, ITGA4, ITGA5, ITGA7, ITGAM, ITGAV, ITGB1, ITGB3, ITGB5, ITGB6, ITGB8, ITIH2, ITPR1, ITPR3, IZUMO1, JAG1, JAK1, JAK2, JAK3, JAM2, JCAD, JDP2, JUN, JUP, KANK1, KAT2B, KAT5, KAT8, KCNA1, KCNA10, KCNA2, KCNA5, KCNA7, KCNB1, KCNC1, KCNE4, KCNG2, KCNH6, KCNIP2, KCNJ16, KCNJ9, KCNK3, KCNMB4, KCNN4, KCNT1, KCTD3, KDM1A, KDM1B, KDM4A, KDM6B, KDR, KIF11, KIF16B, KIF1C, KIF23, KIF26B, KIF3C, KIF4A, KIFC1, KITLG, KL, KLF6, KLHL22, KLHL25, KLRK1, KMT2A, KPNA2, KPTN, KRAS, KRT28, KRT5, KRT79, KRT83, KRTAP15-1, KRTAP4-12, KRTAP6-3, LACTB2, LAMA5, LAMB2, LAMP1, LAMTOR4, LARGE2, LARP1B, LARP4B, LARP7, LATS2, LBR, LCMT1, LCMT2, LCP1, LDHC, LEF1, LEP, LFNG, LGALS3, LGALS9, LGR4, LHX8, LIF, LILRA2, LILRA3, LILRB1, LILRB4, LIN52, LIPG, LITAF, LMAN1L, LMNB1, LRAT, LRFN2, LRP11, LRRC8D, LRRK2, LRRTM1, LSM10, LST1, LTBP2, LTC4S, LTF, LTK, LXN, LY9, LYN, LYPD2, LYST, LZTFL1, MACROH2A2, MAGEA2B, MAGOHB, MAN2A1, MANBA, MAP1A, MAP2K2, MAP2K4, MAP2K5, MAP2K6, MAP2K7, MAP3K5, MAP3K7, MAP4, MAP4K2, MAPK1, MAPK10, MAPK13, MAPK14, MAPK15, MAPK3, MAPK6, MAPK9, MAPKBP1, MAPRE1, MAPT, MARS1, MARVELD3, MAST3, MATN1, MBD3, MBL2, MBNL3, MC4R, MCM4, MED1, MED12, MED17, MED21, MED25, MED28, MED8, MEF2C, MEF2D, MEIKIN, MEN1, MEP1A, MET, METTL16, METTL2B, METTL3, MEX3D, MGARP, MGAT4D, MGME1, MGST2, MIA, MIEF1, MIF, MILR1, MKLN1, MKS1, MLLT1, MLST8, MMP11, MMP14, MMP19, MMP24, MMP8, MOB3C, MOGS, MON1B, MOV10, MPI, MPL, MPO, MPP2, MPP7, MPV17L, MR1, MRGPRE, MRPL10, MRPL21, MRPL22, MRPL23, MRPL55, MRPL57, MRPS21, MSH6, MSR1, MSX2, MT-ATP6, MT-CO2, MT-CYB, MT-ND3, MTA1, MTCL1, MTF2, MTIF3, MTNR1B, MTOR, MTRES1, MTRFR, MTTP, MUC21, MUC5AC, MUTYH, MXI1, MXRA5, MYBBP1A, MYBPC3, MYC, MYD88, MYDGF, MYH10, MYH3, MYH6, MYL2, MYO15A, MYO1D, MYOC, MYOD1, MZT1, N4BP2, NAA15, NANP, NAP1L2, NAT1, NAXE, NBL1, NBN, NCAM1, NCF1, NCF4, NCK1, NCOA1, NDC80, NDEL1, NDUFA12, NDUFA8, NDUFAB1, NDUFB1, NDUFB6, NDUFC2, NDUFS3, NDUFV1, NECTIN1, NECTIN2, NEFL, NETO1, NEU3, NEXMIF, NFASC, NFE2L2, NFIB, NFKB1, NFKBIA, NGFR, NIBAN2, NIN, NIT1, NKX2-1, NKX2-2, NKX2-5, NKX6-1, NLGN1, NLN, NLRP3, NLRP6, NME1, NME5, NME6, NMNAT2, NMUR2, NOD2, NOS1, NOS2, NOS3, NOTCH1, NOTUM, NOXRED1, NPHS1, NPM1, NPPC, NPR1, NPSR1, NPTN, NPY, NPY1R, NR1D1, NR3C1, NR5A1, NRCAM, NRG1, NRG4, NRP1, NSD1, NSD2, NSMCE4A, NTF3, NTN5, NUDT16, NUDT21, NUP107, NUP62, NUP62CL, NUP93, OASL, OCRL, ODAD3, ONECUT2, OPN3, OPRL1, OPRM1, OR10J5, OR10K2, OR1M1, OR2AG1, OR2AT4, OR4C11, OR4C6, OR51E1, OR52B4, OR6B3, OSBPL1A, OSBPL3, OSM, OSR1, OTOP1, OTULINL, P2RX1, P2RX2, P2RX5, P2RX7, P3H3, P4HB, P4HTM, PABIR3, PAFAH1B1, PAK3, PAN3, PANK2, PARD3, PARD3B, PARK7, PARP1, PARVG, PAX2, PAX5, PAX8, PAXIP1, PCDHGA12, PCDHGC4, PCGF2, PCK2, PCMT1, PCNA, PCSK1, PCSK9, PDCD2, PDE6G, PDGFRA, PDHX, PDIA5, PDK2, PDP1, PDPK1, PENK, PER1, PER2, PEX1, PEX19, PFKFB2, PFKL, PFN1, PFN3, PGK2, PGLYRP2, PGLYRP3, PGLYRP4, PGM2L1, PGP, PHB1, PHB2, PHF8, PHLPP2, PI4KA, PIBF1, PICALM, PIDD1, PIEZO1, PIGA, PIGB, PIK3C2A, PIK3C3, PIK3CA, PIK3CB, PIK3CG, PIK3R1, PIK3R2, PIK3R3, PIK3R6, PISD, PITRM1, PITX2, PITX3, PIWIL2, PKD1, PKD2, PKIA, PKP3, PLA2G4A, PLA2G4C, PLA2G5, PLA2G6, PLA2R1, PLAAT3, PLCB4, PLCE1, PLCG1, PLCG2, PLCH1, PLEKHG3, PLEKHN1, PLET1, PLK1, PLK2, PLK3, PLOD1, PLOD2, PLPP3, PLXNA2, PM20D1, PML, PMP22, PNKP, PNLIPRP2, PNP, PNPLA2, POGZ, POLA1, POLD1, POLE, POLE2, POLL, POLR1E, POLR2A, POLR3C, POM121L2, POMK, POMT1, POT1, POU1F1, PPARD, PPARG, PPFIA2, PPM1A, PPM1D, PPP1CA, PPP1CB, PPP1R1B, PPP1R3F, PPP2R5A, PPP2R5D, PPP3CB, PPP3R1, PPP4C, PPP4R2, PPP4R4, PPP6R2, PRAP1, PRDM14, PRDM7, PRKAA1, PRKACA, PRKAG1, PRKAG2, PRKAR1A, PRKAR2A, PRKCB, PRKCE, PRKCI, PRKCZ, PRKDC, PRKG2, PRKN, PRKX, PRLR, PRMT1, PRNP, PROX1, PRP4K, PRPF38A, PRRX1, PRSS23, PRSS53, PSAP, PSEN1, PSMA8, PSMB10, PSMB11, PSMB3, PSMB8, PSMB9, PSMC1, PSMC2, PSMD1, PSMD11, PSMD13, PSMD2, PSMD3, PSME1, PSMF1, PTCH1, PTDSS1, PTEN, PTGDS, PTGER3, PTGES3, PTGR2, PTH, PTH2, PTK2B, PTK6, PTN, PTPN11, PTPN22, PTPRJ, PTPRS, PTPRT, PTTG2, PUM1, PUM2, PUS1, PXDN, PYCARD, PYGB, PYY, QTGAL, RAB10, RAB11A, RAB11B, RAB11FIP5, RAB12, RAB1B, RAB21, RAB31, RAB38, RAB3GAP1, RAB9A, RABGAP1, RACGAP1, RAD21, RAD23A, RAD23B, RAD9A, RAD9B, RAMP3, RANBP2, RANGRF, RAP2B, RAPGEF2, RAPGEF4, RARB, RARG, RASAL3, RASGEF1B, RBBP6, RBBP8, RBFOX3, RBM8A, RBMY1B, RBP3, RBPMS2, RBSN, RCN3, RDX, RECQL, RELA, RELB, RELN, REST, RETN, RFFL, RFXANK, RGL4, RGN, RGS14, RGS2, RGS4, RHBDD2, RHBDF1, RHOA, RIDA, RIMKLA, RIMS1, RIPK1, RIPK2, RMDN1, RMI1, RMI2, RND3, RNF151, RNF168, RNF185, RNF2, ROBO1, ROCK2, ROGDI, RPA2, RPE65, RPL11, RPL21, RPL22, RPL23A, RPL31, RPL32, RPL37A, RPL38, RPL3L, RPL9, RPS11, RPS15, RPS16, RPS27A, RPS3, RPS4Y1, RPS4Y2, RPS5, RPS6KA3, RPS6KB1, RPSA, RRAS2, RRN3, RRP8, RRS1, RSAD2, RSL24D1, RSPH9, RTCB, RTEL1, RTN4RL2, RTRAF, RUVBL1, RUVBL2, RXFP1, S100A10, S100A14, S100A16, S1PR1, SAA1, SALL1, SAMD4A, SASS6, SAV1, SCAPER, SCARB1, SCFD1, SCIN, SCN10A, SCN5A, SCN7A, SCNN1A, SCNN1B, SCP2, SCRIB, SCYGR8, SCYL2, SDC4, SDCCAG8, SDHB, SEC24D, SEC31A, SEC61A2, SEH1L, SELENOF, SELENOI, SEM1, SEMA3D, SEMA6D, SEPTIN12, SEPTIN2, SEPTIN7, SERPINA3, SERPINA5, SERPINB4, SERPINE2, SESTD1, SFRP1, SFRP2, SFXN3, SGCZ, SGIP1, SH2D1A, SH3BP5L, SH3GL3, SH3YL1, SHANK3, SHFL, SHH, SHLD2, SHMT1, SHOC2, SHROOM3, SIGIRR, SIK1, SIPA1L2, SIRPA, SIRT2, SIRT4, SIRT6, SIX4, SKA1, SKI, SLAMF1, SLAMF6, SLC10A4, SLC10A5, SLC11A1, SLC16A3, SLC16A7, SLC17A1, SLC17A3, SLC17A5, SLC17A7, SLC19A1, SLC1A1, SLC22A12, SLC24A3, SLC25A11, SLC25A21, SLC25A22, SLC25A28, SLC25A46, SLC25A5, SLC26A3, SLC26A4, SLC26A5, SLC27A1, SLC27A4, SLC29A1, SLC29A2, SLC2A1, SLC30A1, SLC30A8, SLC32A1, SLC35D1, SLC35D3, SLC39A14, SLC3A2, SLC40A1, SLC43A2, SLC44A3, SLC47A1, SLC4A1, SLC5A10, SLC5A3, SLC5A8, SLC5A9, SLC6A1, SLC6A11, SLC6A14, SLC6A3, SLC7A4, SLC7A5, SLC7A6, SLC7A7, SLC8A2, SLC8A3, SLC9A1, SLC9C1, SLCO1A2, SLIT1, SLITRK1, SLX4, SMAD1, SMAD3, SMAD4, SMARCC2, SMC1B, SMC5, SMCR8, SMN2, SMOX, SMPD2, SMPDL3A, SMPDL3B, SMS, SMYD1, SMYD3, SNAI2, SNAP23, SNAP29, SNCA, SNCG, SNIP1, SNRNP27, SNX13, SNX33, SNX8, SOCS3, SOCS7, SOD1, SOD2, SOD3, SOS2, SOSTDC1, SOX10, SOX18, SOX8, SP1, SP3, SPC24, SPHK2, SPINK4, SPINT1, SPIRE1, SPP1, SPTA1, SPTBN1, SPTBN5, SRC, SRD5A1, SREBF1, SREBF2, SRF, SRP68, SRPK3, SRPRB, SRPX2, SRSF7, SSH3, SSNA1, SSTR1, ST6GAL1, ST6GALNAC3, STAB2, STAC2, STAG2, STAM, STAMBPL1, STAT1, STAT3, STAT5A, STAT6, STIM1, STIM2, STK11, STK26, STK39, STMN1, STOML2, STX12, STX18, STX1B, STX3, STXBP1, STXBP4, STYX, SUCNR1, SUFU, SULF1, SUPT7L, SUV39H2, SWAP70, SYK, SYNGAP1, SYNPO, SYP, SYPL1, SYT1, SYT10, SYT11, SYT7, TAAR6, TACO1, TADA3, TAF1, TAF3, TAF9, TAFA4, TAL2, TAOK1, TAOK2, TAP1, TAP2, TBL1X, TBX2, TBX3, TBX6, TCF21, TCF7L2, TDG, TDRD9, TDRKH, TEK, TELO2, TENT4A, TENT5A, TERB1, TET2, TFAP2A, TFAP2D, TFRC, TGFA, TGFB1, TGFBR1, THBS1, THBS2, THBS4, THRAP3, TICAM2, TIPE3, TIRAP, TJP1, TKFC, TLL2, TLR1, TLR3, TLR4, TLR8, TLR9, TMBIM6, TMC8, TMED2, TMEM131L, TMEM144, TMEM150A, TMEM161B, TMEM201, TMEM230, TMEM79, TMEM87B, TMOD2, TMPRSS3, TNF, TNFAIP3, TNFAIP6, TNFRSF11A, TNFRSF13C, TNFRSF9, TNFSF11, TNFSF4, TNNT3, TNR, TOM1L2, TOMM40, TOP2A, TOP2B, TOR1A, TPCN1, TPR, TPRA1, TPRN, TRAF6, TRAPPC12, TRAPPC2, TRARG1, TRERF1, TREX1, TRIM16, TRIM25, TRIM3, TRIM31, TRIM33, TRIM35, TRIM36, TRIM37, TRIM39, TRIM54, TRIM6, TRIM67, TRIM72, TRIOBP, TRMT112, TRMT1L, TRMT61B, TRPA1, TRPC4, TRPC4AP, TRPM3, TRPV3, TRPV4, TSC1, TSG101, TSPAN33, TSPO, TSPY2, TTC21B, TTC39C, TTC8, TTK, TTLL6, TUBA1A, TUBA1B, TUBB6, TUBB8, TUBGCP5, TUSC2, TUT4, TUT7, TVP23C, TWF1, TWIST1, TXN2, TYK2, TYR, TYRO3, TYW2, TYW5, UBA52, UBC, UBE2A, UBE2D3, UBE2E2, UBE2G2, UBE2J2, UBE2O, UBE3C, UBQLN1, UCHL3, UCN3, UCP2, UFL1, UGT1A1, UGT2A3, UGT2B11, UGT2B7, UMOD, UNC13D, UNC5C, UPF1, UPP2, UQCRFS1, USO1, USP19, USP30, USP4, USP44, USP51, UST, UTP20, UVRAG, VAMP8, VAPA, VASN, VAV2, VAV3, VAX1, VCAM1, VCX, VDAC3, VDR, VEGFC, VEGFD, VIL1, VIM, VMA12, VMA22, VPS29, VPS35, VPS37A, VPS37B, VPS37C, VPS37D, VPS39, VPS41, VPS45, VRK1, VTN, WASF1, WDR35, WDR5, WDR82, WDTC1, WEE2, WFDC10B, WFIKKN1, WHRN, WIPF3, WIPI1, WNK3, WNK4, WNT1, WNT10A, WNT3A, WNT5A, WNT7A, WNT7B, WNT8A, WT1, WWC1, XCL1, XDH, XRCC1, XRCC5, XRN1, YWHAE, ZC3H12A, ZC3H18, ZC3H4, ZC3HC1, ZDHHC14, ZDHHC18, ZDHHC23, ZDHHC24, ZFPM1, ZFYVE16, ZKSCAN3, ZMYND11, ZNF281, ZNF383, ZNF440, ZPR1, ZWINT
